Source: Rummagene, which extracts columns of genes from supplementary tables. Genes are given as human symbols even where the study used another organism, and not in the table's order.

Genes (15): AKT1 CCL2 CCND1 COL1A1 ERBB2 ICAM1 IL6 ITGB3 NFKB1 STAT3 TGFBR2 TLR4 TNF VCAM1 VEGFA
Column: cdt-13-03-534.pdf-3-Name

Paper: PMC10315431
